Paper: PMC8914074 (part 1 of 2)
Gene lists read by software from the paper's tables and supplementary files (Rummagene). Names were converted to human gene symbols, whatever the organism studied; row order is not kept.

Column: fgene-13-782709.nxml--Differentially_expressed
Caption: as SFRP1and CD247, and adaptive immune responses (such as CTSH and LAMP3) (Figure 3A; **Table 2**)  The significantly biological process of Gene Ontology analysis for 547 differentially expressed genesLAMP3ENSG00000250722ENSG00000103811ENSG00000186204ENSG00000104055ENSG00000121716ENSG00000123700ENSG00000164120ENSG00000114948ENSG00000225614ENSG00000079215ENSG00000168646ENSG00000010932ENSG00000105894FAM21BSFRP1ENSG00000159713ENSG00000182674ENSG00000101265ENSG00000123146ENSG00000152785ENSG00000163053ENSG00000231389ENSG00000145721ENSG00000114279ENSG00000105737ENSG00000182809ENSG00000102678ENSG00000068489ENSG00000184661
Genes (26): CDCA2, RASSF2, SLC16A14, GRIK5, TGM5, CTSH, KCNB2, ZNF469, FGF12, CYP4F12, HPGD, CRIP2, FMO1, PRR11, TPPP3, FGF9, SLC1A3, SELENOP, HLA-DPA1, BMP3, PILRB, KCNJ2, LIX1, ADAM23, PTN, AXIN2

Column: fgene-13-782709.nxml--Gene_symbol
Genes (30): LAMP3, FGF9, CYP4F12, HPGD, GRIK5, CRIP2, ADAM23, SLC16A14, ZNF469, ADGRE5, WASHC2A, TPPP3, KCNB2, TGM5, AXIN2, KCNJ2, FGF12, HLA-DPA1, SFRP1, RASSF2, CDCA2, SELENOP, SLC1A3, CTSH, PILRB, PRR11, PTN, BMP3, LIX1, FMO1

Column: Table1.XLSX-S3-Differentially_expressed_genes_DEG_by_DESeq2_analysis_in_corneal_epithelial_samples_of_KCTN_patients
Caption: Click here for additional data file
Genes (298): GALNT6, MME, FMO3, DCN, FCMR, KCNMB4, GIMAP8, TSKS, MS4A6A, ZNF469, TENM3, EOMES, PNMA8A, PIK3R5, CHAC1, ARHGAP4, CERS4, FXYD5, CD247, HEYL, KLF2, IL1B, DOK2, IL36G, SOX10, GIMAP4, SFTA2, MDGA1, GLI2, FOS, ASPM, WFDC2, PRR11, MIA, KRT20, CD244, SHROOM3, CRIP1, SPDYE6, BRSK2, LRRC26, CX3CR1, GIMAP7, CHAT, GPBAR1, BACH2, RET, CACNA2D1, KCNJ2, GGN, TULP1, KLHDC7A, SLC18A1, RAC2, ATP2A3, RUNX3, HTR3B, RASSF2, IFI44, CCDC9B, NLRP10, DIO1, C1QA, SCN8A, CC2D2B, PILRB, GPHRB, CDA, PCDHAC1, SLC35G2, CIART, GALNT14, GABRB1, ARAP3, PLA2G2A, GLDN, PLXDC1, EVI2A, CCR3, ROR2, VSTM2B, FNDC11, BMP3, TRIM49, HOXC8, IRS4, IRF4, SLC18A3, CASTOR2, POLR2J3, LYZ, MPDZ, COTL1, PDLIM3, SPOCK2, SYCP3, SDR9C7, CXCL2, C4orf17, SH2D2A, H2AC11, KRT1, HLA-DPA1, HSPA6, HSD17B11, CCR4, SYNDIG1L, GDPD4, ZNF385C, OVCH2, IFITM1, ATP10B, CYP24A1, GCGR, SERPINA1, IGF2, ARHGAP15, BOLA2B, KCTD12, RCSD1, GBP2, PARVG, PER1, G0S2, LILRB1, ADAMTSL3, PSCA, CASR, TUBB1, FMO2, WIPF3, GRIK5, HLA-DPB1, GDF15, GPRIN3, SEMA3E, TLCD3B, FMO1, CAPN9, CRISPLD2, WIPF1, JUN, KBTBD12, IL10RA, FMOD, S100A9, FCER1A, CHST2, MLXIPL, SLC1A3, PRSS37, APCDD1L, IER3IP1, CYP2F1, IL34, JAK3, KCNB2, CASKIN1, ETS1, CES3, SERPINB10, CYP4F12, IRX4, RGCC, MX1, LIX1, ADAM23, ARSJ, IL7R, SAMSN1, OSCAR, TAGAP, OTOGL, SASH3, SAMD11, TMEM200C, SLA, SAPCD1, DEFB126, SACK1D, SFRP1, GNA14, EGR1, BEST4, PIP5K1B, CCDC180, SLC16A14, RSAD2, PTPRC, CYTIP, APBA2, BCKDHA, GDPD5, SERPINB11, S100A8, GRID1, PIK3AP1, PRF1, RFLNB, FZD10, CLMP, GLIPR2, REN, TFPI2, CDCA2, LAMP3, FAM133A, IDS, CD38, PTN, USP2, XKR9, FERMT2, IKZF1, CD52, PPP1R9A, EYA2, TGM5, DCLK3, RSPH10B2, LIMCH1, PEAK3, FGF12, IL23R, PLXNC1, SPINK9, SMIM1, GNLY, FABP4, TLL1, LCP2, GZMB, SELENOP, EBF4, CTSH, ITIH5, CYP4B1, LTB4R2, HLA-DMB, CDH23, CELA2B, DTX4, GSTM3, SUSD2, FAM110B, SCARB1, LRAT, AXIN2, WASHC2A, CPE, FRMPD3, HPGD, ADGRA1, BANK1, CADM3, TSPAN32, EPHA5, TPPP3, CPN2, POPDC3, AOC1, VLDLR, PCDH7, SLC40A1, SLC43A2, ABI3, KRT4, CRACR2A, PLCL1, ADGRG5, GAD1, PROM1, C20orf203, PRRG1, FABP12, MATN3, FAM163A, IRF8, HHEX, SMCO3, ITGAL, ASTN1, SLC19A3, CSF1R, MRPS24, OR13A1, FAM78B, CCN2, C16orf54, SPP1, FGD3, CRIP2, CFAP92, FGF9, CWH43, PTPRZ1, TMPRSS11E, KHDRBS3

Column: Table1.XLSX-S3-Unnamed_1
Caption: Click here for additional data file
Genes (294): SACK1D, SASH3, EGR1, APBA2, FABP4, SUSD2, FCER1A, HEYL, ATP2A3, CCR4, H2AC11, CYTIP, GGN, CCN2, SAMD11, GSTM3, SPINK9, EOMES, CDH23, SMIM1, JUN, TAGAP, CDA, CLMP, PIK3AP1, RFLNB, C4orf17, TLL1, CYP4F12, KLHDC7A, ADAM23, IL34, PPP1R9A, OR13A1, FNDC11, LRRC26, TSPAN32, TLCD3B, IFI44, LILRB1, NLRP10, TPPP3, KCNJ2, CYP4B1, RUNX3, TENM3, CD247, CAPN9, IGF2, SLC40A1, RSAD2, PRSS37, ARHGAP15, ARAP3, POPDC3, FRMPD3, S100A8, FGD3, PTN, ZNF385C, FCMR, CDCA2, LAMP3, LIX1, WIPF3, DIO1, CRIP1, IRF8, SFTA2, FXYD5, CD244, FMO1, GAD1, MIA, PER1, HSPA6, PTPRC, SLC16A14, CASKIN1, SLC18A3, MPDZ, JAK3, GZMB, PRRG1, EVI2A, MS4A6A, CACNA2D1, ARSJ, COTL1, FABP12, BCKDHA, CHAT, PEAK3, LTB4R2, CRISPLD2, GIMAP4, PRF1, VSTM2B, KLF2, LOC400499, KRT20, ZNF892, FOS, GLDN, LCP2, ITGAL, SERPINA1, CIART, CD52, GLI2, KCNMB4, MRPS24, SERPINB10, WFDC2, SELENOP, PTPRZ1, GPRIN3, ATP10B, DTX4, LYZ, MDGA1, CHST2, FMOD, TGM5, C16orf54, IRF4, GALNT6, IL1B, PCDH7, SPOCK2, TMPRSS11E, ADGRA1, CPE, RASSF2, PIP5K1B, PCDHAC1, CELA2B, PNMA8A, IL36G, TFPI2, APCDD1L, CASR, CXCL2, GDF15, IRS4, LIMCH1, IRX4, TRIM49, DCLK3, BACH2, VLDLR, XKR9, RSPH10B2, PLXDC1, SMCO3, HLA-DPB1, ABI3, IL10RA, SAMSN1, CHAC1, AOC1, GDPD4, DOK2, SHROOM3, CERS4, SEMA3E, KCNB2, EBF4, SDR9C7, SCARB1, PLA2G2A, HOXC8, CWH43, EPHA5, FERMT2, ASTN1, CCDC180, AXIN2, HPGD, GNA14, ZNF469, CRACR2A, GCGR, GLIPR2, GRID1, ADGRE5, TULP1, KRT1, SLA, CADM3, ADAMTSL3, SLC1A3, FZD10, KCTD12, FAM163A, GIMAP7, CCR3, SFRP1, SLC18A1, GABRB1, SEPTIN12, GBP2, PROM1, CYP2F1, GDPD5, TSKS, RCSD1, BOLA2B, FMO2, ASPM, HLA-DMB, C20orf203, SERPINB11, DCN, RAC2, MLXIPL, PDLIM3, CX3CR1, OTOGL, GIMAP8, IKZF1, ROR2, HLA-DPA1, CES3, SCN8A, SH2D2A, ARHGAP4, SPP1, FAM110B, FAM78B, CSF1R, ADGRG5, CYP24A1, USP2, EYA2, TMEM200C, PILRB, BEST4, HTR3B, BANK1, HSD17B11, PIK3R5, OSCAR, GALNT14, SYNDIG1L, ETS1, GNLY, LRAT, PRR11, S100A9, CPN2, SOX10, KRT4, SLC19A3, G0S2, KBTBD12, CD38, FGF9, CCDC9B, FAM133A, FMO3, IL23R, WIPF1, SLC43A2, PARVG, CTSH, DEFB126, PLCL1, SAPCD1, FGF12, KHDRBS3, TUBB1, SYCP3, C1QA, OVCH2, BMP3, ITIH5, CRIP2, RGCC, MX1, HHEX, RET, CFAP92, IL7R, GPBAR1, GRIK5, PLXNC1, REN, IFITM1, MATN3, MME, BRSK2, SLC35G2, PSCA

Column: Table1.XLSX-S3-Differentially_expressed_genes_DEG_by_DESeq2_analysis_in_peripheral_blood_samples_of_KCTN_patients
Caption: Click here for additional data file
Genes (713): ROBO3, TNFRSF12A, MEF2B, CITED4, GHRL, ARL6IP4, AREG, B3GALNT2, NICOL1, GDF7, DTX3, EIF2AK2, ORM2, POLR2I, B4GALNT4, TOP2A, JOSD2, SPRN, RCN3, PRSS33, TSSC4, MICAL3, SLC75A1, H4C16, GBP4, ELMO3, NHERF2, CRIP2, LHX4, CEP290, TWF2, CORO7, MKI67, KAZN, MCRIP1, TMA7, TRMT112, ROMO1, MACROD2, TP53TG5, DDIT4, DMXL1, HGH1, ITPR1, ZNF318, ZNF711, STX17, SHROOM1, AVPI1, ERLN, AZU1, NAA10, RBKS, CEL, PPP1R15A, NOXA1, COCH, SHKBP1, CD180, IFI27L1, YRDC, FCRL1, IFIT2, PTPRM, PLEKHG1, ZNF699, GGT5, BAIAP2L2, RAB4B, H1-2, TPPP3, UBALD1, NUDT16L1, TMEM258, ASGR1, IER2, PCP2, JUNB, CD320, DBNDD2, TMED1, B3GNT7, TSPAN4, DPP7, FAM111B, IRS1, ZNF460, SULT1A2, DLG5, SFRP5, SMC2, HLA-DQA1, RSAD2, NPTX1, SNTA1, WNT10A, GGACT, NFKBIA, EPSTI1, PIDD1, IDS, CYB5R5, C8orf76, ZDBF2, S100B, SOCS1, MAP1LC3A, MYOF, FKBP2, CLEC11A, SAXO4, COMTD1, NPHP3, NAPRT, SLC2A14, EML6, CFAP206, AASS, BANK1, IFI44L, PARD6G, PPP1R35, ZNF80, CENPF, CD7, ANKRD36, OSBPL10, TMEM256, SLC4A10, HLA-C, MTLN, CLXN, FBXO2, PRTN3, SETBP1, RAB30, POLR1H, SARDH, GPM6B, ANTKMT, TZMP1, MPZ, MDK, SLC7A5, RADX, ABCB1, ALKBH7, MDN1, TCF4, COX6A1, MREG, RAMP1, TEDC1, BRCA2, BTNL9, CHADL, CTSW, EZHIP, OLFML3, DNAJB5, SLC29A1, PHPT1, GUCY1A1, GTF2I, ANG, STAP1, WWC2, HBG1, FAT1, BLTP1, CHML, CLIC3, SPACA6, RGPD2, TSPO, INSL3, TXNDC5, TMPRSS6, FMN1, PHOSPHO1, CFAP44, FRMD3, KLF1, BABAM1, TPD52L1, SSNA1, DDX47, GBP5, RGPD8, KLRC4, ERV3-1, IRF2BP1, AKT1S1, MLANA, SLC38A11, SIRAL2, SAMD9L, ELANE, NAA38, EXOSC4, GOLM1, NPIPA8, CISD1, RPS21, AP1S3, HSPA1B, ANKRD34B, RCE1, U2AF1L4, ECE2, CTSG, EIF3C, GPR137, IFIH1, FN1, PLAAT1, TUBB1, CD83, LAMP3, HYAL3, TPRN, MACF1, CCR10, USP18, TREML4, ARHGAP11A, SGO2, RPL36, PAK4, HAGHL, CIAO2B, KCNA3, PMM2, ACTL10, FGD6, ZNF224, IFI44, NAALADL1, SPNS3, ETHE1, RSPH14, RGS6, FRS3, PRR16, IKZF2, PRR5, MRPL2, LIN37, PRSS36, METTL26, SPATS2L, NBEAL1, FAU, SLC4A11, EIF4EBP1, ASAP2, ABHD17A, FTO, OAS1, SLC6A16, TAMALIN, CMBL, TRIM44, FCGR2C, GTF2H2, USP44, TMUB1, LIX1, MCAM, ZNF337, TCN2, RNF213, SAMD9, FOS, OR52K1, TREX2, PPAN, SERTAD1, HCST, CCL4, ZNF397, COX8A, SLC9A2, ALOX15B, ASPM, ITGA4, NPIPB15, CYP2S1, HTRA3, SCN3A, GOLGA8N, SLC2A13, ZNF579, MIB2, ACER2, FAM186B, RAB3A, LIN7B, INAFM1, CCDC85B, MMP8, LILRB5, MAPRE3, RBM41, TRIM58, ZNF891, C4BPA, TRIM47, DXO, RPS17, LAIR2, PSMG3, ZMYND10, TCF7L1, NR2C2AP, AFF3, NKG7, PRR29, PDPR, ZNF70, TFF3, MCEMP1, ATP6V0C, IL34, SPACDR, NBPF11, FAM89B, C15orf61, MATK, SPDYE4, CRIP1, JADE3, C1orf159, HYAL2, NDUFA1, TMEM160, BICDL2, REX1BD, IL23R, ATP1B1, PTGDR2, LAGE3, PCSK6, ZNF117, CLCF1, CHST7, SRSF10, LAMB2, COPS9, CEP192, SORBS3, DUSP8, SIGLEC6, CCS, NUDT1, PDP2, HSF4, CFD, VPS37C, CSMD1, ZNF668, CRYBG3, CEACAM19, ZNF860, GPR15, ZDHHC23, FOSB, SUSD2, CACNG6, ABO, DUSP1, COL11A2, IL12RB2, GALNT18, ENPP1, ZNF219, KMT5C, PDE6G, FASTK, HNRNPU, MUC1, ZNHIT2, CYP2B6, VSTM1, C12orf57, CALY, TTN, PAXX, CNR1, NCR3, FOLR3, PRR22, F8A3, DEFA4, RIC3, TMEM204, NEXN, FAM234A, CALD1, NHLH1, ATP5ME, CBY1, PHC3, ZNF594, JMJD7, CBX8, SLC16A11, H2AC19, DNLZ, B3GALT2, POLR2E, TMEM141, OAS3, PLCXD2, ZNF570, FOSL1, CD52, NAB2, ZNF81, SHPRH, STRBP, HERC5, LRFN4, CLEC12A, ESR1, TSPEAR, RALGPS2, CLEC10A, COL16A1, BLNK, BGLAP, FBXL15, FUZ, NEDD8, CEBPZ, ZMAT1, CTU1, ADORA3, P2RY11, ALG11, PLAAT2, UBL5, HRAS, SLC52A2, PER1, HSPBP1, ATP6V1F, CAMSAP2, ANAPC11, MBD3, VAMP8, HILPDA, ITGA2, SYT3, DAAM2, CYBRD1, NRIP1, FUOM, PCBP3, ALG10B, GBP1, IFIT1, MTX3, B9D2, TLR7, BEND4, PRR33, TIMP1, ANKRD36B, CLC, RAB20, C8G, FN3K, SLC9A7, TRIM22, BTAF1, ASCL2, OAS2, GOLGA8Q, LCNL1, ANKRD36C, XRRA1, GPR162, PLK1, KCNAB1, PCSK1N, RPS29, C16orf86, ZNF322, POLR2L, CABP7, FMNL2, TAX1BP3, FAM110A, TSGA10, LTF, SH2D2A, PARM1, CRISP3, UBE2S, MROH6, FAM186A, SPRED1, TMEM187, ECHDC3, CCDC24, ZNF772, GLI3, HSD3B7, CCL3, EFHB, CCSER1, CDC42EP2, MZT2B, TBC1D12, FXYD7, IFIT3, LSM7, PRRT4, ARL2, IGSF23, PARP14, NETO1, NHLRC2, MAPK10, PPARGC1B, MAD2L2, KIF20B, TMC5, ASIC3, COBLL1, KIF19, HLA-DRB1, ARPC4, NDUFA3, TSTD2, LRRIQ3, LIMS2, DPM3, SMTNL1, CPA3, PSENEN, GEN1, PAX5, SOCS7, SAV1, ZNF778, MCRIP2, WDR88, PTGDS, POMK, BAD, ZNF580, EBLN2, BOK, MYH10, ZNF583, CYP27A1, H2AC20, DDX60, DEFA3, RBM12B, PODNL1, PET100, CD109, GATA1, ZNF426, ZFPM1, P3H3, ADAT3, NEU3, PBX4, N4BP2, CMPK2, FSD1, NFATC3, MS4A1, TNFRSF13C, MTBP, MOSPD3, HEATR1, RAPSN, RFX2, RHOBTB1, STRIP2, MRPL38, DDX11, PAK6, PCDH9, TRAPPC5, PRSS21, TIGD3, BMP1, LARGE1, GPS2, CTRC, DNAJC24, KANK1, MRPL12, ABCB4, DENND5B, LGALS1, ZGLP1, SIGIRR, PCOLCE, LIME1, TCAP, IFI27L2, PYROXD1, ENTPD2, FKBP5, NCR3LG1, TSC22D3, ERAP2, KCNG1, TUBB4B, GOLGA6L4, METTL8, XAF1, CNKSR2, CNTNAP2, CR2, IQSEC3, MCAT, KIF2A, ARRDC1, GBP6, RAB15, AFDN, MMP23B, LCN12, HDAC10, H2BC21, KLRC4-KLRK1, COL4A4, TMEM176B, GZMM, RPLP1, GPR83, MRPL41, GADD45G, CDCA7L, KIAA1958, ACO1, EPHB4, ISL2, HLA-DQB1, COL19A1, VSIG4, MSH5, FCRL2, SERF2, ADAMTS6, NDUFA11, NUTM2A, NEXMIF, NUGGC, USP37, RPS28, BEGAIN, ISOC2, PLEKHF1, MSLN, CEMIP, COL4A3, PNMT, H2AC18, BBLN, GCHFR, CLEC12B, ALMS1, EFNA3, TBC1D10A, CCND3, SLC39A4, ACD, FAN1, ZFP36, SMPDL3B, APBA3, H2AX, KLHL14, NDUFB2, TMEM88, GATA2, C17orf58, SLC60A2, SPATC1L, JSRP1, RASGRP3, RNASE3, MICOS13, BIK, KRT1, CEBPD, STIL, PAWR, CACNB1, UPK3B, GOLGA8M, RIGI, SLC39A3, LCN2, RPS9, MVD, ZNF428, SLC35G5, IGSF8, ADM5, COX14, LRRN2, ZDHHC21, DENND6B

Column: Table1.XLSX-S3-Unnamed_29
Caption: Click here for additional data file
Genes (696): KLRC4, MCEMP1, ZGLP1, MICOS13, ZNF772, LILRB5, AZU1, ZNF224, C16orf86, SAMD9, ZDHHC23, TSPEAR, RPLP1, PHOSPHO1, H2AX, ZNF219, SLC4A11, ASAP2, ZNF426, ALOX15B, FOS, RAB20, GBP1, IFI27L1, ACD, TOP2A, CAMSAP2, OLFML3, CENPF, RGPD8, EZHIP, HDAC10, RPL36, MREG, PCSK6, TCF7L1, B3GNT7, BABAM1, FAU, GZMM, SLC29A1, PPP1R15A, ZNF579, LAIR2, KANK1, ZNF583, PPP1R35, SLC38A11, CPA3, LSM7, CTSG, HILPDA, NPIPA8, TTN, TRIM58, REX1BD, ALG11, SLC75A1, DTX3, BAIAP2L2, SLC39A4, SMPDL3B, CALD1, CEACAM19, PRSS36, FAN1, TLR7, DNLZ, LAGE3, ECE2, INAFM1, PODNL1, PYROXD1, DPM3, FKBP2, LRRIQ3, DAAM2, GEN1, PDPR, PTGDS, PLAAT2, CITED4, BIK, NICOL1, VPS37C, NPTX1, TEDC1, FAM234A, AVPI1, ALG10B, ANG, BBLN, ISOC2, ATP5ME, PDP2, ENPP1, PNMT, FKBP5, KRT1, TCN2, COX6A1, SLC16A11, FMNL2, CD52, UBE2S, BANK1, HSPBP1, ZDBF2, COMTD1, ZNF668, LAMP3, PCP2, UBL5, TAMALIN, MYH10, RIGI, SHROOM1, ZMYND10, PCDH9, CISD1, HLA-C, ZNF860, DEFA4, TRIM47, ZNF711, MYOF, METTL26, RGS6, SPACA6, GOLGA8Q, SAXO4, CLEC12B, NUDT16L1, CDC42EP2, OR52K1, HLA-DRB1, STRIP2, INSL3, SLC2A14, SIGIRR, BAD, SHKBP1, JADE3, IFIH1, SOCS1, LGALS1, NCR3LG1, APBA3, FAM186B, C15orf61, METTL8, CR2, ALMS1, GOLGA6L4, TFF3, NCR3, TMEM176B, RCE1, ZNF580, RNASE3, PBX4, RPS29, NAALADL1, PRR16, SLC52A2, OAS1, ABCB4, ADAT3, DDX11, CD83, CHADL, ABCB1, CD180, LRFN4, BGLAP, CHST7, CACNB1, POLR1H, CTSW, NAB2, BMP1, GPR162, ECHDC3, TMEM256, NHLH1, SLC39A3, TMA7, TMEM88, CCS, IL12RB2, ROBO3, BICDL2, LIX1, ZNF428, LCN12, PARP14, NPHP3, RPS21, MAP1LC3A, CYBRD1, TIGD3, DDIT4, NFKBIA, HLA-DQA1, AKT1S1, GVQW3, TCAP, SMIM10L1, OAS3, FAM110A, HEATR1, FUOM, JMJD7, GPS2, PRRT4, ZNF322, PDE6G, RBM41, TMIGD3, C1orf159, CABP7, TP53TG5, POLR2I, TBC1D12, NEXMIF, AFDN, ISL2, PPARGC1B, GLI3, SIRAL2, CLC, TMED1, ABHD17A, BEGAIN, ZDHHC21, MTLN, EFHB, JUNB, PARD6G, TMUB1, EIF4EBP1, PMM2, CNR1, TMEM141, COL19A1, COL4A4, SCN3A, ANKRD34B, JSRP1, KIF19, POLR2E, TNFRSF12A, EML6, N4BP2, IL23R, H4C16, ANKRD36B, MTX3, ANAPC11, CLEC11A, CNTNAP2, LIMS2, ABO, UQCRHL, PSMG3, TRAPPC5, KMT5C, CCND3, VSIG4, WDR88, CLCF1, C12orf57, SORBS3, GUCY1A1, PAK4, PRR29, NDUFA1, SIGLEC6, SPRN, SULT1A2, MLANA, CYP27A1, DENND5B, PTGDR2, GATA2, IFI44, PRSS21, FTO, IGSF23, ENTPD2, ZNF460, LIME1, ASPM, ZFP36, GPR137, PCSK1N, GATA1, CCR10, B4GALNT4, TSPAN4, USP18, SPATS2L, NFATC3, ERAP2, TIMP1, CALY, ASGR1, STIL, FBXL15, SAV1, RALGPS2, MSLN, ACER2, ZNF570, CEP192, MRPL38, FAM240C, TREX2, IGSF8, HSD3B7, RPS28, COL4A3, MCRIP1, ATP6V0C, PRTN3, AP1S3, BLNK, H2BC21, CD109, MIB2, NETO1, VSTM1, PLAAT1, DBNDD2, ERV3-1, IER2, TNFRSF13C, SUSD2, CTRC, OSBPL10, C4BPA, PSENEN, COL16A1, HERC5, SPNS3, ANTKMT, SYT3, CD320, EXOSC4, IFIT3, ACO1, COL11A2, RGPD2, CEBPD, CLEC10A, PCOLCE, ORM2, UPK3B, ZNF594, SMC2, GGACT, WWC2, DUSP8, MDK, FN3K, NDUFB2, MBD3, KLF1, WNT10A, B3GALNT2, MCAT, PHC3, IFIT1, CLEC12A, CMBL, CCDC85B, RAMP1, TSTD2, IFIT2, HAGHL, FOSB, FAM111B, MUC1, LCNL1, USP37, TUBB1, RFX2, FRS3, VAMP8, PRR22, GALNT18, CLIC3, LHX4, PARM1, MKI67, DXO, ARPC4, ADM5, SFRP5, SRSF10, CHML, HRAS, RASGRP3, FGD6, GPR15, FN1, NEU3, FMN1, ARHGAP11A, RAB3A, MZT2B, MRPL2, GBP4, SARDH, NR2C2AP, TPRN, RAB4B, MS4A1, PHPT1, MRPL41, TMEM204, GPM6B, DMXL1, MTBP, KCNAB1, TXNDC5, IRS1, TAX1BP3, SMTNL1, CYB5R5, KIF20B, FXYD7, USP44, B3GALT2, SLC7A5, CNKSR2, LAMB2, PAX5, SETBP1, RADX, NAA10, UBALD1, PLEKHG1, HSF4, DDX60, BTAF1, FOLR3, P2RY11, EPHB4, TRIM22, ADAMTS6, RNF213, ARL2, MATK, MRPL12, FASTK, HSPA1B, ITGA4, NBEAL1, IKZF2, FBXO2, CCDC24, STRBP, PRSS33, ZNF699, COCH, SLC60A2, TREML4, TMEM187, TZMP1, TWF2, ASCL2, PER1, COX14, STX17, KCNG1, JOSD2, SLC9A7, LIN37, H2AC20, KIAA1958, PCBP3, MPZ, TRIM44, FCRL1, TSPO, NUDT1, BLTP1, ZNF778, SLC9A2, ZFPM1, ZMAT1, FCRL2, DPP7, NDUFA11, GBP5, CRISP3, PET100, RAB30, HTRA3, ELANE, PPAN, PRR5, IL34, MROH6, TPPP3, EPSTI1, DNAJC24, HYAL3, SERF2, RPS9, GBP6, ARRDC1, SLC4A10, MSH5, ESR1, C17orf58, SAMD9L, SLC35G5, ITPR1, CDCA7L, RSAD2, P3H3, ETHE1, COBLL1, SPATC1L, RHOBTB1, H1-2, CBY1, GOLGA8N, PLK1, PTPRM, MISP3, TPD52L1, DNAJB5, ERLN, NEDD8, ZNF318, IFI44L, CYP2S1, OAS2, MDN1, CORO7, GOLM1, SSNA1, ATP6V1F, PHF24, S100B, IRF2BP1, MCRIP2, CIAO2B, PIDD1, NPIPB15, NDUFA3, CFD, LARGE1, CLXN, EFNA3, ROMO1, LTF, PLEKHF1, FAT1, COPS9, KCNA3, MVD, NAA38, FUZ, CEP290, SH2D2A, CMPK2, ASIC3, LIN7B, RAB15, FRMD3, MMP8, DUSP1, NAPRT, CEL, MOSPD3, ZNHIT2, NRIP1, NHLRC2, SHPRH, HYAL2, RIC3, MAPRE3, MACROD2, AFF3, NUGGC, POLR2L, GPR83, TMEM160, HGH1, SPACDR, KIF2A, HBG1, CBX8, DENND6B, ITGA2, TCF4, B9D2, ANKRD36C, TSSC4, CTU1, CCSER1, SERTAD1, C8orf76, CACNG6, ZNF70, SLC2A13, TRMT112, ELMO3, SNTA1, TMC5, POMK, FOSL1, FAM186A, FAM89B, FSD1, TSGA10, TBC1D10A, EIF2AK2, NOXA1, TMEM258, GADD45G, MICAL3, KAZN, KLHL14, ZNF80, RSPH14, GOLGA8M, LRRN2, CFAP99, TUBB4B, MCAM, C8G, MAPK10, GDF7, CSMD1, ANKRD36, TSC22D3, HCST, COX8A, BOK, RAPSN, IQSEC3, IFI27L2, LCN2, CEMIP, EBLN2, RBKS, NKG7, CD7, RBM12B, EIF3C, ZNF891, DEFA3, NUTM2A, TMPRSS6, GTF2H2, ZNF337, NEXN, NHERF2, ZNF81, YRDC, XRRA1, BRCA2, CRIP1, BEND4, GCHFR, ATP1B1, DLG5, AASS, DDX47, STAP1, SGO2, ALKBH7, BTNL9, PLCXD2, RCN3, PAWR, ZNF397, MAD2L2, U2AF1L4, SPRED1, CEBPZ, MACF1, ARL6IP4, GGT5, CFAP44, GHRL, HLA-DQB1, CRIP2, XAF1, PAXX, SPDYE4

Column: Table1.XLSX-S5-Unnamed_13
Caption: Click here for additional data file
Genes (33): ARAP3, IL23R, SLC1A3, HTR3B, MLXIPL, CACNA2D1, GNA14, SLC18A1, AXIN2, IFITM1, AOC1, KCNMB4, SEPTIN12, GLI2, HPGD, CTSH, PLCL1, GALNT14, CELA2B, DCN, PIP5K1B, CADM3, MX1, BCKDHA, KCNJ2, MPDZ, REN, PER1, FABP4, OR13A1, PTPRZ1, CYP24A1, LRAT

Column: Table1.XLSX-S6-Unnamed_2
Caption: Click here for additional data file
Genes (629): TMEM71, PTGER4, PROK2, GULP1, ADGRG3, PCDHAC1, KLHDC7A, SELPLG, HRH2, CCN2, MMP25, CYP2W1, LILRB3, FOSB, SLC6A14, TNS1, LAPTM5, CP, C1QL3, PLCB2, SLC35G2, TNNT1, CSMD2, NUAK1, CRISPLD2, MRPL23, TDRD12, STING1, MGST1, DEFB1, PTN, LSP1, IFI44L, HBA2, LCP2, TMPRSS2, RIPOR2, MYOC, STK31, ST8SIA4, CMTM2, BCAT1, XKR4, EPSTI1, MX1, CNTN3, ASTN1, CPT1C, KIF26B, EMILIN2, KDM5D, SLC25A41, SLC44A5, CLEC4E, P4HA3, MARCO, HERC5, HORMAD1, LMTK1, GABRP, GAD1, CPE, CYP1B1, IFI6, FABP2, IL1R2, KCTD12, LIMD2, ZAP70, MUC1, SIRPB1, ELFN2, ANKRD36B, SMIM11, MAPK15, F2R, ZNF770, PIK3R5, FMO3, NR1D1, PADI4, CR1, IGFBP6, TRIM74, HLA-DRA, PTPRM, FER1L6, GALNT4, PARVG, SLCO2A1, ATXN7, FAM3B, PLCL1, LRP1B, VNN2, AKR1C1, DIPK1C, ZNF469, KRT7, HSPA6, PRDM8, MME, MUC5AC, EPHA5, ERN2, ABCC4, FFAR2, C11orf21, FGR, ITGAM, GATM, TPPP3, IL7R, STAC, NNAT, SERPINB11, FRMPD3, RASGRP4, LRG1, ERC2, ALOX5, MPDZ, LCK, LGALS7B, SLA, DGCR6, SLC43A2, SEMA3E, VCAN, ARHGAP9, SYCE1L, GALNT6, MFNG, C16orf54, KRT17, NUTM2F, CDH13, NCF1, XRRA1, PIK3AP1, U2AF1, CYP1A1, MMP9, SOCS3, POMK, POU5F1, GZMB, NOS1, PEX5L, IVL, DDX3Y, TSPAN12, LOX, DNAH10, TNC, IGF2BP2, RAG1, CXCL8, OLFML2A, BTK, LY6G6C, FLI1, CCDC88C, CEACAM5, HLA-DQB1, C19orf81, DPP6, IFITM2, LRRC25, LYZ, CXCR2, CREB5, VWC2, PLA2G2A, CHST2, PCDHA12, KLHL11, APOBEC3B, HLA-DQA1, LMOD1, NCMAP, KRT16, BCL2A1, CYTIP, ABCA13, OSCAR, ERAP2, BRINP2, OR7D2, ITGB2, TGM5, STXBP5L, TYMP, FOXA1, ITGAL, CDA, STEAP4, XKR9, GSTM3, NELL2, HSD17B11, EVI2B, HBB, CXCR4, FPR1, CD53, ATP2A3, SPRR2A, FMO1, TENT5B, CLUL1, CD52, CSF2RB, KLF12, KCNE3, COL8A1, CD93, ENDOU, NTNG2, FGD3, FOXE1, BIN2, LCP1, APOBR, CCNK, CAMK2B, SOD3, AMH, SERPINB2, SRY, CDH8, CPNE4, SFRP1, AZGP1, GBP4, RTN4RL1, PCDHGC3, CYTH4, CSF3R, GBP5, PECAM1, S100A8, TNFRSF1B, CDON, TREM1, CERS4, KCNK15, MLXIPL, USP9Y, PTPRZ1, RARRES1, GPC3, PAX8, GAS7, PF4, DPYSL3, FCGR3B, DLG5, KLF2, SERPINE1, AOC1, RPS4Y1, UBE4A, TMC4, CDC42EP5, SLC2A3, HEPHL1, PLPP2, TNNT2, FMOD, HPGD, EPHB2, NPNT, CEACAM6, NFE2, GRID1, WIPF1, DSCAM, PWP2, CCR1, TFPI2, ANKRD20A1, CES1, SOX9, POPDC3, TYROBP, GALNT14, ZNF208, EIF3CL, KRT24, ITGAX, S100A2, THNSL2, KCNMB4, RFLNB, MED12L, EIF1AY, SAMD5, CHAT, COXFA4L3, FLG, GNG2, CSF1R, SLC9A2, TDRD9, HK3, FCGR3A, DBP, TMEM256, MLC1, CCNJL, FAM156B, KCNJ2, COL9A2, SLC11A1, DPEP2, SLC34A2, NLGN1, SAMD3, MS4A6A, P2RY8, KRT6C, DDX43, CD177, SAA1, CEACAM3, DHRS9, SAA2, ST6GALNAC1, GLIPR2, CNTNAP3C, P2RY13, EPHA7, PGM2L1, SMIM22, PCDH7, SFMBT2, SRGN, ADAMTSL2, GPR143, ATP5ME, TUBB2B, SECTM1, SMIM32, RIMBP2, IL36G, PRF1, AOAH, ETS1, TEX101, LIX1, CYP2F1, CD300A, AQP9, NWD2, DACT2, RGS6, ZNF423, HSFX1, SLC1A3, EGR2, SIRPB2, PTGS2, PER1, BMP4, ICAM3, ARL6IP4, CYP4F12, SCARA5, SEPTIN6, PSCA, BMP3, GPSM1, G0S2, KIAA0319, WFDC2, WSCD2, PPP1R3B, SELL, ZBP1, AIF1, GUCA1A, VTCN1, PLTP, JAML, CYFIP2, AMIGO1, ROPN1B, RAPH1, PPBP, PCDHGB5, PIGR, PDLIM4, GSTM1, CRYBG3, FGL2, OTOGL, DHPS, AQP5, F13A1, RUNX3, GLI2, SASH3, GIMAP7, NRGN, GPR83, TNIK, JUN, PCDHB8, LOC102724594, CERKL, ZBTB16, CARD11, ADAM23, PRKAR2B, IFI44, ZFY, SERPINA5, GMFG, NRN1, OTULINL, IKZF1, ARHGAP28, BOLA2B, XAF1, FAM107A, CLEC12A, MKRN3, MSMB, NPR3, GSTT2, SARDH, ANPEP, RASAL3, CASR, TMEM178B, USP2, PLEKHG4B, PROM1, CXCR1, LONRF3, MAP6, NFAM1, RERG, SPI1, TBXAS1, SPATA46, CRYBB2, TMPRSS15, TNFRSF10C, TSSK4, GBP2, ADAM19, LST1, OPRPN, IRAG2, TBC1D10C, PNMA8A, KHDRBS3, TMEM191B, TENM1, BARX2, TLR8, TSTD2, LDLRAD4, SLC47A2, LOC389831, ACKR3, GRIA4, CLIC6, FCN1, EGR1, S100A12, SPP1, CAVIN2, ADGRE5, DOCK2, IFITM1, DGAT2, CST7, PGLYRP4, KLRD1, PCDHA13, PREX1, PHOSPHO1, NOS2, LGALS7, NLRP6, FZD10, PLEK, NOMO3, RGS2, CTAG2, FCGR2A, CIART, COL25A1, ENPP2, RPH3AL, PPFIA2, TLL1, TMSB4Y, PCDHB6, CX3CR1, C3, LRRK2, SERPINA1, BCL2L10, KCNB2, CD37, NR4A1, MEFV, EIF3C, PSTPIP1, FMO2, MX2, MYO1F, LCN2, ROR2, GPR12, SLIT2, SLC16A4, IFI27L2, MYO1G, SDR9C7, CNR1, HCK, NTSR1, IL10RA, FOS, ALOX5AP, CLCN4, FAM110B, TLL2, MUC4, IL34, MMP23B, SORCS2, NLGN4Y, PPM1H, CDH15, CD79A, UTY, SHISAL1, C1QTNF4, KRT15, TP53I11, HLA-DOA, LOC124900467, THEMIS2, FCER1G, HTR3B, EVI2A, TMEM200A, LORICRIN, ADGRG6, CD5, KIF18B, RELL1, RGS18, EGLN3, PTPRC, SLC7A2, RGS7BP, IRAK3, LILRB2, TAGAP, MGAT5B, CLMP, RAC2, ALPL, GIMAP4, TYW1B, SIK1, CA8, SMOC2, SLC16A14, PDE4C, CYBB, TMPPE, TEKTIP1, LILRA6, PDE1C, FBLL1, NKG7, DTX4, S100A9, HSH2D, CADPS, SLC40A1, ADGRE3, FPR2, CD38, PADI2, CTSH, NPIPB2, LILRA2, S1PR4, A2ML1, KRT4, RASSF2, SYT5, MC5R, SEC24C, MRPL12, ZDHHC2, TBC1D3E, MNDA, KRT13, CYP4F11, IGSF6, OSR2, CORO1A, GLDC, WFDC3, AKAP19, OASL, FBN1, TC2N, CEACAM7, GNLY, MPEG1, FAM163A, TMPRSS13, EDNRB, TLR4, GNG4, ANXA6, EPHA8, MECOM
